Paper: PMC13721528
Source: Rummagene, which extracts columns of genes from supplementary tables. Genes are given as human symbols even where the study used another organism, and not in the table's order.

Column: v1.xml-Table_1-Gene
Genes (21): STAT1 ICAM1 TLR4 EIF2AK2 IL10 RIGI CXCL10 CASP3 IRF7 ITGAM TLR2 CTLA4 CCL5 GZMB CCR5 RELA JAK2 CXCL11 CXCL9 TNFSF10 CCL4

Column: v1.xml-Table_1-Gene_1
Genes (8): TP53 JUN FN1 CXCL8 CXCL5 BCAR1 MAPK8 AKT1

Column: 12931_2026_3829_MOESM1_ESM.xlsx-ST1-Table_1_Intersection_of_differentially_expressed_genes_DEGs_identified_by_DESeq2_and_edgeR
Genes (84): STAP1 CD69 GIMAP5 GCHFR ACKR3 PCOLCE2 AOC3 GALNT12 APOE RIGI CXCL10 SCD FRMD4A BATF2 IRF7 SAMD9 PARP14 GNLY CCL8 APOC1 ZBP1 OASL TMEM190 SMTNL1 PCSK5 GSTA1 ANXA2R P2RY14 SCGB1A1 OAS1 OTOF CCDC33 PHLDA3 FFAR3 EPSTI1 C1QB ISG15 MAPK15 ETV7 CMPK2 RBP4 OAS2 ACOD1 CALHM6 CXCL5 GIMAP6 GZMB RTP4 CXCL11 IFIT5 NT5C3A BCAR1 GIMAP7 USP18 GZMA TNFSF10 SCGB3A1 SPARC IFIH1 DHX58 IFIT3 MX1 DDX60 HERC5 GBP5 EIF2AK2 CES1 GIMAP8 XAF1 SAMD9L TRANK1 SHROOM3 IFIT2 FABP4 SOCS1 HSH2D GIMAP4 ZC3HAV1 OAS3 FN1 LPL RSAD2 APOC2 IFIT1

Column: 12931_2026_3829_MOESM1_ESM.xlsx-ST2-Table_2_Key_proteins_from_the_LRTI_network_in_each_centrality_measure
Genes (61): IL6 APP STAT6 CTLA4 TNF CXCL10 FN1 KIT APOE GAPDH IL1B ACTB SRC HRAS JAK2 TLR9 AKT1 TLR7 ANXA5 PTEN MYC EGFR CASP3 INS IL2 SOCS1 VCAM1 CD69 CCL4 STAT1 MAPK1 STAT3 ITGAM TLR4 CD28 CSF1R TLR3 CXCR4 ICAM1 CCL2 CCR5 FOS JUN TP53 TLR2 CCL5 PTPRC CD44 CXCL8 ALB IFNG IL4 IL10 CXCL9 STAT5A MAPK8 EGF RELA VEGFA IL13 MAPK3

Column: 12931_2026_3829_MOESM1_ESM.xlsx-ST2-Unnamed_1
Genes (46): BCAR1 EGF ITGAM IRF7 VEGFA CASP3 HRAS CXCL5 IL1B TNF CCL5 MAPK3 STAT3 SOCS1 OASL IL6 FOS ICAM1 TP53 APOE GZMB TLR4 CD44 HSP90AA1 PTEN PLG MYC CXCL10 MAPK1 CCR5 AKT1 CXCL8 EGFR JUN APP INS RIGI HERC5 GAPDH SRC IL4 FN1 CXCL11 CD69 VCAM1 ALB

Column: 12931_2026_3829_MOESM1_ESM.xlsx-ST2-Unnamed_2
Genes (49): SOCS1 CCR5 GAPDH SCD ATP5F1B IRF7 FFAR3 CASP3 ALB OASL FN1 VEGFA INS HERC5 PLEK ACTB PKDREJ CES1 BCAR1 EGFR IL6 RTP4 JUN CD69 APOE PLG SPARC LCP2 ARF6 TNF SRC RIGI APP MAPK3 CMPK2 FABP4 EGF CXCL10 HSP90AA1 TNFSF10 ANXA2 MYC ZC3HAV1 TP53 CXCL8 CDC5L AKT1 EIF2AK2 GZMB

Column: 12931_2026_3829_MOESM1_ESM.xlsx-ST2-Unnamed_3
Genes (42): RIGI CCR5 INS PKDREJ CMPK2 GZMB MYC JUN OASL APOE IL6 TP53 IRF7 LCP2 FN1 AKT1 SCD FABP4 MAPK3 APP FFAR3 CXCL8 TNF SRC EGF CXCL10 CASP3 CD69 RTP4 HERC5 SPARC ANXA2 TNFSF10 GAPDH ZC3HAV1 EGFR VEGFA CDC5L ALB BCAR1 PLG SOCS1

Column: 12931_2026_3829_MOESM1_ESM.xlsx-ST3-Table_3_Key_proteins_from_the_RSV-host_network_in_each_centrality_measure
Genes (108): NFKB1 CCND1 EGF FN1 JUN IRF1 WDTC1 ACTB DDX41 APOE CXCL10 DECR1 STAT3 IGF1 VEGFA SELL AKT1 ICAM1 CD28 GAPDH IL17A TLR8 CCR1 ALB CTLA4 KIT CCR5 IL10 MPO ANXA5 TP53 CXCL9 PIK3R1 MAPK14 PTGS2 APP CXCL1 EGFR PTPRC RELA TLR3 ITGAM CXCL8 PECAM1 CASP1 SOCS3 CD44 TNF JAK2 FOXP3 NOTCH1 INS ITGAX CASP8 CXCR4 IL4 CD68 PTEN CD69 CASP3 JAK1 TLR1 SRC UBC TLR4 SOCS1 MAPK3 CD86 CCL4 NCAM1 IL13 TLR9 TLR6 IRF7 IL1B VCAM1 MYD88 STAT6 TLR10 IFNG GZMB CXCL12 CCL2 IL2 TLR2 IL5 B2M IL6 LEP CD34 TLR7 HRAS CSF1R FOS PIK3CA MAPK1 STAT5A MYC CSF2 MAPK8 TLR5 HSPA4 MMP9 STAT1 CCL5 KRAS CSF3 HSP90AA1

Column: 12931_2026_3829_MOESM1_ESM.xlsx-ST3-Unnamed_1
Genes (73): ISG15 PRKACA IL1B HERC5 ICAM1 STAT1 CCL5 RELA GAPDH IL2 KRAS MYC CCR1 OASL BIRC5 ITGAM IL6 WDTC1 C3AR1 NFKB1 CCL2 MPO HRAS CCND1 TLR2 APP CD44 FN1 UBA52 CDK2 TP53 TLR8 NOTCH1 IL4 FBXO6 ALB VEGFA EGFR MAPK8 SOCS1 RPS27A IL10 TNF UBB INS CXCL10 PTEN RIGI MMP9 CXCR4 FOS CCR5 HSP90AA1 TLR4 RTP4 HSPA4 MAPK3 PTPRC STAT3 CXCL8 EGF AKT1 APOE JUN SRC VCAM1 ACTB CDC5L IRF7 CASP3 PIK3CA MAPK1 UBC

Column: 12931_2026_3829_MOESM1_ESM.xlsx-ST3-Unnamed_2
Genes (73): APOE APP TNF BCAR1 VEGFA CXCL10 LEO1 UBA52 RPS27A STOM OASL SKP2 BIRC5 ELANE CYP1B1 MT2A EGF HRAS ACTB FN1 FBXO6 IRF7 HSPA4 EGFR PKDREJ MMP9 FOS ALDH18A1 SPARC ALPL PRKACA SCD HP STAT1 FABP4 MAPK8 GZMB SOCS1 RELA CDK2 MAPK3 UBB C3AR1 AKT1 GAPDH MAPK1 HSP90AA1 WDTC1 CDC5L TLR4 IL4 CXCL8 LMNB1 STAT3 ALB UBC ZC3HAV1 GPR84 NFKB1 CASP3 IL6 RIGI ADRB2 RTP4 ISG15 INS MYC JUN CD69 TP53 FCGR1A HERC5 SRC

Column: 12931_2026_3829_MOESM1_ESM.xlsx-ST3-Unnamed_3
Genes (69): STAT3 HP PKDREJ ALB SCD STOM ZC3HAV1 MYC OASL FCGR1A BIRC5 LEO1 APP TNF CDC5L RIGI VEGFA IRF7 HRAS UBB HSPA4 UBA52 GZMB ISG15 AKT1 MAPK3 SPARC ELANE RELA CXCL10 UBC ALDH18A1 CYP1B1 HSP90AA1 SRC WDTC1 IL6 FN1 MMP9 EGFR HERC5 ACTB SKP2 BCAR1 STAT1 MAPK8 INS C3AR1 MT2A APOE EGF TP53 CXCL8 FOS GAPDH TLR4 GPR84 RTP4 SOCS1 CD69 FBXO6 JUN CASP3 RPS27A ALPL FABP4 ADRB2 LMNB1 PRKACA
